Paper: PMC10087102 (part 4 of 8)
Gene lists read by software from the paper's tables and supplementary files (Rummagene). Names were converted to human gene symbols, whatever the organism studied; row order is not kept.

Column: LSA-2023-02054_TableS3.xlsx-shDicer_DEG_p-adj_0_001-gene_id
Genes (2253): TMEM47, L3MBTL4, SCGB2B2, VLDLR, PLK2, GOLGA8N, CBS, AP1S2, MAPK13, MDFIC, LIFR, GRIN2B, MYB, DECR1, CYP7B1, INSYN2B, ZNF382, CAPN13, ABCB1, AP2A1, RAB38, LSAMP, SSRP1, CA4, MAP6, VAX1, SCN9A, ZC3H12D, GMPPB, AZIN2, AMPD3, SNX5, ZBTB20, FA2H, GHR, RBM26, SLC5A12, PCDH19, SEMA6D, COMMD9, CRYL1, DHRS3, ADAMTS8, RNF128, PPFIA2, MORN4, PTPRR, PLEKHG4B, ZFP14, MCF2L2, GLYATL2, NDUFA10, ZNF607, ECHDC3, PRR36, FUT1, ARFGEF3, STARD6, NAGPA, SPMIP8, ARTN, PRR16, MTERF4, P3H2, CT55, C1R, U2AF1, GRAMD2B, GUCY2D, RBIS, IQCC, CFAP77, PLBD1, TLX1, APLN, OR2J3, PSG4, GRIA3, UQCC5, SHC4, KCNH2, CROCC, C9orf153, ACE, CSNK1E, COL25A1, LYPD1, RAB3B, CDCA5, GSTP1, PRELID2, ZNF717, MB21D2, STING1, UNC5D, ZNF471, MAP1A, BEX1, CBR3, CYP3A5, GAS2, LOC102724652, GNAL, PPFIA3, ACSBG1, EIF3I, IRF2BPL, TMEM64, RASGRF2, SYT14, BLNK, FES, ITGB8, PRSS12, PARD3B, CEBPA, PGR, ZNF324, EDAR, WNT3, U2SURP, INAVA, LOC124903233, LGR5, ELAVL4, GHRHR, TMEM178A, STEEP1, CR1L, ARHGEF16, ABHD1, EFHB, VPS11, IGFBP5, SH2D3A, CYFIP2, KAZN, NKAIN1, FAT3, ITGA6, MELTF, LMNTD1, SP5, EPHA10, IQSEC3, SPAG6, NRCAM, NAPA, ABCG8, TMEM130, OTULINL, SLFN13, FAM163A, DRC3, MYBPHL, NPPC, ENPP1, NCOA7, F2, CADPS2, HMGCS1, PDE1B, CXCL16, LAMP3, EGR1, VWF, FAXC, ETV7, RAMP1, KLHL14, TLE4, MRO, SLC5A11, DIS3, SKAP1, RPS27L, ALOX12B, SLC16A6, CPQ, PGCKA1, FAAH2, TPRG1, DOCK10, EXD1, THBS1, RFX6, ZNF566, KLHDC8A, NLRP14, HOXD1, CCDC116, PCDH9, ZNF540, RARB, GATA3, PDGFD, PROM2, CFAP300, MTUS1, MLPH, NPR1, SLC7A8, KCNJ5, UNC80, ANTXR2, RASSF9, PNMA8A, DLK2, CYP2C18, HMGCLL1, THOC3, ARL17B, ABCA4, SYT1, ETV5, COLEC10, DMRTA1, ZNF829, STAT4, ATOH8, ZNF181, BARHL2, TMCC3, ATP6V0D1, DNAI3, PDE2A, CDA, INHA, LHX9, CHRD, DDR1, TMPRSS2, LNX1, CSKMT, IRF4, EIF5A2, RDH16, CATSPERB, TRIM10, CPS1, BCO1, HHAT, BEX2, LIF, PLXDC1, RNF175, BORCS5, MAP1LC3B2, PRRT3, DUSP2, CCBE1, GPRC5A, CRIP3, RASGRF1, NXNL2, EPM2AIP1, LGI2, HTR1D, ZNF234, MAPK15, CCDC192, DPP4, FST, KCNJ8, TULP2, TMEM74, CTF1, LRRC32, ANKRD6, CAMK1G, TMEM39B, PCK1, H2AJ, ZNF383, AARD, ANXA4, RASAL1, DENND1C, RAB40AL, TRPA1, UNCX, VWA2, TRPV6, CCN5, MYOM2, ZNF442, ENTREP2, GCNT2, GEM, RUNX2, LYPD6B, ZNF227, ZSCAN22, FGF1, DRICH1, CCDC9B, LHX4, PYCR1, GRM3, OLFM2, SORCS1, ANKK1, EMILIN2, SYBU, TPH1, SHISA2, RGS6, DBP, ZNF20, ABCA9, NUDT11, PCDH17, FOSL1, CGREF1, DACH2, MFSD6, CD36, CD247, MAGEL2, DUSP9, KCNMB3, CLDN3, COL2A1, SEMA3B, ZBTB46, RBMS3, DUSP6, ZNF70, VAV1, IL20RA, SORBS1, LRFN3, THPO, DMKN, ZBTB3, MAOB, WNT5B, CATSPERG, SLIT3, KITLG, CHST9, SMIM3, RASGRP1, ZNF682, VAMP8, GDNF, SRCIN1, GINS4, MAPK8IP1, HLA-DRB1, ZNF892, NHLH2, ZMAT3, BMP2, ATG2A, PHACTR3, CYS1, ADAMTS19, SNX32, HMG20B, SPATA20, IFI6, TFAP2E, IL4I1, CALCRL, LMCD1, IGFBP7, NPC1L1, ANKRD29, IRF3, INSYN2A, HNRNPH2, PATL2, MAP7D2, AHNAK2, PAQR9, BIRC3, LHX6, HSPA2, P2RX7, ZNF726, RNF180, TJP3, RYR1, CNGA1, PMAIP1, WASHC2C, JAKMIP2, BRINP3, POLR3F, ZP3, PPP2R2B, FBXL3, TMEM63C, TAF6L, ZNF284, ATP8B4, EFNA5, TP53INP2, OTOG, ACTL8, FGL1, DTNA, KEL, MTCL1, FIGNL2, KCNK6, ZNF793, RASL10B, ST8SIA1, ST6GALNAC2, TSPAN8, JPH1, DOK6, DRC8, MBP, PPP1R7, FUOM, VEPH1, C2CD2, ULBP1, CASP10, SP9, PTGIS, DGKG, FZD10, CLCN5, TNC, VILL, UACA, RINL, CERS3, FKRP, CNNM1, MAP2K5, MCTP1, FGD4, PKP2, SEMA3D, COL19A1, CCDC170, LGALS9, CLEC4F, MFSD12, TST, KBTBD11, GRIK5, SRSF4, NR2E3, EVX2, CRACR2A, GAS2L2, C1QL3, CALHM5, CCDC169-SOHLH2, LRRC7, ZNF610, ABCA1, RNF122, HAND2, PARVB, STK32B, BMPR1B, CCDC177, KLC3, SS18L1, BNC1, ZNF66, CCM2L, FOXB1, ZNF426, SPATC1L, RPUSD4, CFAP74, PAX7, ZNF595, GSTM4, DUSP4, PLEKHG1, PHYHD1, ELMO1, DRAM1, RCBTB1, DNAJC5, LBX2, F13B, NTNG1, CYP4Z1, PTPRM, GFRA1, KPNA7, CD8A, PAPPA2, CD44, GNG11, ZNF22, PPP1R9A, PDE7B, ANKS1B, SEMA6B, PCBP3, LOC102724159, GRB14, NAV2, ACVR1C, DCHS2, FAAH, PARP12, KRT8, PTGER2, RASSF5, PLD1, SH3GL2, BBLN, PANX2, LRRC39, NEFM, PIGV, ST14, ZIC2, GYPC, B9D2, COL12A1, TUBG2, KHDRBS1, PEG10, ABLIM3, ENPP3, SLFN12L, GPR37, IKZF3, LOX, SDC1, PLXNA4, SGCE, SORCS2, CTSF, FRMD5, BCAR3, PLEKHG2, HOPX, RAPSN, FGF13, WWC3, RNF26, ACSS3, CPAMD8, COMMD6, GALNT5, GMPR, CGA, SCARA5, RIC3, CCDC175, CDH3, SELENON, CIMIP5, RGS16, RRAGA, DCLK3, MARVELD2, PLB1, PLXNC1, PRSS23, CCZ1B, ZNF25, PPP1R1C, OBI1, RRP9, BASP1, PLEKHA7, TRERF1, TRAPPC2L, MBLAC1, TRIM15, ELL2, INPP4B, SIL1, MMP15, LRP1B, TSLIG1, DEPP1, TRMO, CNN2, NR1H3, FBXO17, ESF1, ADAM21, MOSPD1, ATP6V1C1, PRKX, ZNF141, B3GNT5, BCHE, KCNJ3, TRUB2, GPC3, CORO2B, ZNF404, ZNF114, ADAMTSL3, SLC16A7, SNAP25, TSLP, FOXA1, ZNF570, AVPR1B, FANCF, TBC1D13, GADL1, E2F8, ABCG5, KLHL15, PIK3AP1, PDE1A, TNFAIP8, ATXN1L, SLC52A2, RGS2, SPA17, CTSZ, SLC18A2, ZNF790, DNAJC5G, MX1, ZNF28, RBM24, POU2AF3, ZNF549, PTP4A2, ESRRG, CCDC3, VWDE, SLC27A6, POLR1G, PSMD5, TCEAL9, AGBL2, NLGN1, SFRP4, CDCP1, NT5M, MYH14, CLEC2L, PPL, GABBR2, OTOGL, CHST2, MAML2, RYR2, SCARA3, EFCAB12, HMCN2, BARX1, CHMP4C, PRICKLE2, ZNF254, FLRT2, CRMP1, PIEZO2, CPED1, WASHC5, BAIAP3, BDH1, SLC13A3, NKAIN4, SIDT1, H2AC8, COL8A1, FTCD, SYNPO, DOK5, COL4A3, TBX4, PAX1, ZNF300, PTPN6, CCER2, HRH1, ARMC3, ALG1, ZDHHC19, ZCCHC2, ATP6V1H, SH3RF2, SNN, EN2, STEAP1B, NCKAP1L, LCN12, C8orf82, RGS9, PTGR1, PLPP2, KCTD8, FAM149A, MEGF11, ZMAT4, HNF4G, KCNS3, CHRDL1, RFPL2, NPM2, STEAP2, MYD88, FAM167A, RAD21L1, COL4A5, SLCO3A1, ZNF550, TRNP1, MMP16, PBLD, SIPA1L2, H3C12, PER2, SALL4, IGSF5, ZNF558, FBXO27, EHD2, SP140L, PPARGC1A, ADRB2, BCL11B, BHLHA15, GRIK3, TSHR, GLIS3, GPR39, GDAP1, GATA5, FAS, DNASE1L2, CRISPLD1, MRPL50, GPR19, ESYT3, S100Z, FAT4, SACK1H, TRIM58, HCFC1, H3C1, NREP, NFIB, ZNF469, GLYATL1, ZNF567, CYP2S1, BTN3A3, SELENOP, SLC38A11, NECAB1, TFPI, GPRIN3, RGS3, RBFOX1, ABCC11, SMTNL2, PRUNE2, APBA1, SACK1B, C1RL, KCNH3, SPMIP2, SLC22A31, PER1, GSDMB, SOX8, ENC1, GPR50, LRFN1, KCNJ15, SSPN, ACTA2, MEGF6, RNF185, ENPP6, MLXIPL, SRGAP3, CTSH, MAP7, MYO10, SCN4B, FAM111A, GPM6A, PIK3R5, SH3BP5L, IRF5, ZNF792, HS3ST5, EPPK1, MAP3K10, PPP1CA, DOLPP1, IL12A, CYP4V2, CLU, SGF29, COL21A1, SLC25A21, ZNF385A, CMKLR2, STK31, SYT11, MKRN3, GPM6B, DNAJC15, CAMK4, HACD4, PTPRZ1, ISG20, KIAA0040, CDK15, MAJIN, ABCA10, ANKRD24, NDUFC2-KCTD14, VSTM2L, NAPSA, RIPK1, PDE10A, PLP2, SLC48A1, GJB2, ERBB3, STRC, MGMT, CHTF18, ATP2C2, GFRA2, ZNF808, PCP4L1, AP2S1, ATP2B3, DMD, CYP4X1, SEMA3E, HTR7, MMP28, STAT6, CDK18, SNX22, NOS1, ZFX, TRPV4, RCN3, KIRREL3, PARP8, ZNF671, CSRNP3, PHKG2, CA12, ST8SIA4, FRMPD4, ZNF467, MCC, STAC, FLNC, TMEM132B, ENTPD1, AQP6, FOLH1, AKR7A3, CREG2, ST8SIA2, TGM2, SLC4A9, BATF3, TLR5, TGDS, INAFM1, IL18RAP, NOX4, PSME1, SP140, MPZL2, VGLL3, ITPRIPL1, PGBD2, ZNF608, KCNK1, FGD5, CRABP1, RGS7, OSTN, ZNF783, FGFR3, GPC5, IL1RAPL2, CNTN4, ZNF85, C3orf80, ARMCX6, PMEPA1, LAMP1, SPTB, CPNE4, PDK4, ARL4C, POMK, DNAH17, SLFN5, DSCAML1, FBLN2, SLC6A1, RPH3AL, SPOCK1, SLC35F4, TFIP11, HAND1, ABI3BP, SAMD3, PSMB7, PTCHD1, BAALC, KRT18, ASTN1, PLAC1, TESMIN, TMEM132E, FTCDNL1, ELAPOR2, TOM1, HS6ST3, TRIM46, FOXF1, PPP1R14A, MARK2, CRYBG1, QPCT, ABHD3, B3GALT5, FMN1, PAX9, SYNE1, FXYD5, ZNF850, CAPN14, LMOD1, ZNF235, DRC5, ACP3, TRIB1, IFI44, LHFPL4, CTU2, RECQL4, PRDM8, ACAA2, SLC24A3, FAIM2, COBL, THOC6, NRG3, PTCHD4, LRFN2, CACNA1H, KIAA0319, TOMM40, ABCD2, CLMP, GARIN1B, CTNNA3, HHIP, TRIM17, SV2B, APCDD1, KIF19, ZNF579, STYK1, SLC2A3, CELF4, DOC2B, NDFIP2, KIAA2012, CAST, ARHGEF5, S1PR1, UQCRFS1, ENPEP, H1-0, HDAC1, ARHGAP25, TRPM3, SFXN3, NKX2-8, SLC1A6, PPP1R1A, RPGRIP1, PDE11A, ZNF814, NTF3, CD207, STMND1, NME5, HVCN1, ALDH1A2, CCDC102A, HES2, PJVK, OR13A1, INA, SYNM, CADPS, CRYBG2, ODAD3, KCND1, DNAJC8, NXPH2, CALCR, TSPYL2, EPB41L4A, CIZ1, NUP188, CCDC80, CITED2, ATF5, TOX3, PAQR5, WASHC2A, RUFY4, TRIB2, TUBA8, CCNI2, PXDN, DCLK1, GRAMD2A, SV2C, SNAI2, RERE, ARMCX5-GPRASP2, COL5A1, SLCO2A1, STXBP6, SYNDIG1, MYRIP, DDX17, MYO1H, ZNF804A, SLITRK5, CDH12, TLE6, SLC14A2, DNER, DNAAF11, ALKAL1, C1GALT1C1L, DEGS2, LRP2, SLC25A53, RND1, CASQ2, CDH20, MOXD1, ATP8A2, GPA33, ZNF578, MGST1, WNT7B, ICAM5, KCNH1, ATP8B1, VCAN, UTP23, RPL12, ADAMTS18, YARS1, POLD1, RCOR2, ADAMTS16, KAZALD1, ZNF418, NKAIN3, MAP2, PINK1, RCAN2, GINS2, PLEKHF1, PTAFR, IQCN, CHRNA3, PNMA2, HTR6, TAF1C, ME3, RASIP1, PKIB, SFRP1, PRTFDC1, XRN2, AKAP6, SEL1L3, DUSP5, SLC16A5, WNT7A, SH2D4B, GRIP1, GYG2, ZNF302, H6PD, HSCB, TMEM250, LCP1, ZNF529, TMEM220, DGLUCY, PRTG, MAGED2, GNPTG, STUM, MPPED1, TPP1, ZNF461, TSPAN4, MLH3, SPTSSB, NIBAN1, PARM1, CPA6, EFCAB13, CTTNBP2, FBXL14, C6orf141, NXPH1, AP5Z1, PI15, ARHGEF10L, SCN4A, EPCAM, RCBTB2, GABRE, BMF, C19orf18, GLIS1, ANKRD34B, SPINT1, NQO1, NR5A2, UCHL3, ULBP2, KY, NKAIN2, SUSD3, ADGRG6, BTG4, IGSF10, CCDC110, PCDH7, SLC15A1, EDARADD, ZNF528, ZNF559-ZNF177, CERKL, ECHDC2, OSMR, NAP1L3, CLDN1, IP6K3, ZNF780B, RIMBP2, AMOT, BSPRY, B4GALNT1, DSTN, C1QTNF1, ACBD4, COL28A1, CLVS2, UQCR10, SNCA, REEP2, VDR, ZNF347, LDB2, TMEM184B, ADGRD2, MSMP, GRM5, GREM2, MGAT3, C16orf96, BRINP2, BRMS1, KLRG2, CHSY3, HOXC11, ZNF157, SMARCB1, NMRAL1, ANKRD31, MAT1A, CAV3, SCARF2, H3C7, SLC10A4, CXXC4, MLKL, PROX1, CCN2, PCP4, PTPRB, NCAM2, GALNS, WNT8B, PLAAT3, TNFRSF10B, SNAI1, ZNF860, RASSF6, ZAR1, GATA6, HLA-DPA1, ATP6V1G1, SIM1, BIN1, PAPLN, ABCB4, LTBP2, ZNF155, CPNE7, SLCO6A1, CNIH3, SERPINB9, EGFLAM, AGBL1, LGALS3, GALNT10, ADGRE2, KLRD1, DLGAP2, WNT3A, THSD4, TTC39A, OLFML2B, SET, OSR1, LRRK1, MAN1C1, AKAP19, SLC22A3, TMEM200C, MYOM1, C12orf57, LOC124906010, AFF2, CNTN3, GARRE1, SLC16A14, BCL6B, REELD1, KCNQ4, SHROOM4, LONRF3, ANOS1, ROR2, SLFN12, ANXA3, LSR, PDE6G, SGPP2, FAXDC2, NANOS3, ABCA8, AQP4, E2F5, CACNA1G, PCSK2, MTMR7, PROCR, VIM, KLHL32, LINGO1, RORB, RFTN1, ANP32B, BCOR, SYTL1, PTPRD, SPINT2, GPR85, FBXL7, TMEM163, ZNF586, KLHDC9, TBC1D32, CNTN1, CKMT2, SPTLC1, CLIC5, MAFG, FAM131B, PLTP, NEK10, FBXL16, LRRCC1, MFAP2, MAGEE1, ZNF91, MAGI2, ZNF225, SCN1A, PGM5, PUS3, ERVMER34-1, ANKRD18A, SOX5, PPEF1, SOX30, XKRX, IGF2BP2, SAMD9, DLC1, SLC4A4, LRRC8D, ZNF224, COQ4, SYT9, SLC27A2, TINCR, JUP, CHD9NB, IL12RB2, H2BC17, MAP4K1, RBBP4, CCDC88B, TDRP, FLT3, CFAP53, TMEM179, HOXC10, GPR180, CRY2, SSUH2, KCNJ2, TMEM114, PRLR, CXCL12, TRIM71, TEC, ANPEP, ZC3HAV1L, CADM2, SPARC, CD274, MICOS10, ADGRL3, AGMAT, GABRB3, IMMP2L, MAPK4, FBXO6, PDE4B, ENTREP1, NTM, ANGPT1, PAK5, TMBIM1, STAC3, DCDC2, SHROOM2, RBM4B, SPRY3, ZNF329, ZNF730, PCDH15, TUBB8, USH1G, SULT1C2, DTYMK, GAS1, GRHL1, RPP25, HDHD5, DNAJB13, FMN2, ZNF875, ABCA6, TICAM1, IFIH1, LGALS8, SLC27A4, NAALAD2, NEDD4L, OTOF, TONSL, MAST4, LDLRAD4, NEFL, FGF17, ADCYAP1R1, PHLPP1, DTX4, GSAP, SEMA3A, TRIM28, CCDC9, ZNF221, FAM111B, C2orf72, CDH23, ZNF438, ZIC5, ZNF880, ZNF571, CCNF, COL4A4, SLFN11, PDPN, TTLL6, ZBTB6, APEX2, SERPINF1, ZNF667, PPM1H, NFATC4, MVP, MCTP2, CA8, FGF5, FAM131C, RASGRP3, SERTAD1, AOAH, ZNF510, KCNJ6, TBC1D1, LIMCH1, FGFBP1, PDE3A, TNFRSF10D, CYRIA, SBSN, KIF9, MLH1, DMRT3, SP7, GNA14, SPINK5, TMEM229B, C14orf39, KCNB2, BIK, NT5E, NINJ2, EPSTI1, ZNF331, WNK2, WIPF3, NFAM1, CARF, RHOBTB3, LRRK2, NXT1, CAMK2B, ZFP28, FRMPD1, ARHGEF28, PLEKHA6, CCT6B, SLC5A8, EPHA2, IFNLR1, OSBPL10, AOC3, RPSA2, COL4A6, RNF144B, GSTM2, NTN4, STK32A, SLC44A5, CABP1, MEIOC, ZNF230, FBXL6, SUMO3, CYP46A1, FSTL4, FAM13C, SMIM36, LRFN5, ZFP36, CRY1, ARHGAP33, AMDHD2, H2BC8, EPHA7, ABITRAM, CSTL1, PLK3, DDX60, OVCH1, PLEKHN1, KCNH5, GNG4, SMPD3, DERA, JAM2, FLRT1, C1orf226, GALC, P4HTM, TRIM62, SPMAP2L, FMNL1, ZNF43, DGKB, ZNF701, TM6SF1, SH3PXD2A, PDE8B, INPP5D, NTMT2, HSPH1, SNTG2, GALNT3, GPR143, C1orf87, DNM1, ZNF568, LOXHD1, EPDR1, ATG10, SEMA5B, ACOT1, VAMP5, SLC1A1, ICA1, PLXNA2, ISM2, PPP6C, ZFP30, REC8, CAV2, PPP1R14C, CCDC117, MZT1, ADAM32, C1orf115, ZKSCAN7, SLC25A43, LRRC75A, SUSD4, ARAP2, CTNNBIP1, VSNL1, PEF1, MARVELD3, NYNRIN, ZNF253, DACT1, PTOV1, FEZF2, MFSD1, RPS2, ETV1, TP53INP1, PPP1R36, AVIL, RAB27B, AHR, ITPR1, LHFPL1, CREB3L1, SAMD4A, LAMA4, RSPH4A, ALOX5, KRT15, TTN, EDA2R, CCDC141, ARMC12, DNAH5, ZFP82, ARSJ, TACR1, TMEM200A, CD70, PPP1R12C, POU6F2, HAAO, WNK3, TRPV5, NIPSNAP3A, CCDC33, KLLN, CILP2, PAMR1, NPNT, WNT6, ESRP1, SLC28A3, EPHA8, MEI4, CCND1, KCNQ3, SLC6A17, AQP7B, DNAAF3, ZBTB16, MARCHF10, PAPPA, CSMD2, KIAA1217, CDKN1A, NCMAP, GIPC3, POU2F3, CDH1, WNT4, C1orf185, EBF2, SLC9C2, STARD4, GALNT6, RIMS2, TRPC4, STS, PC, SLC9A7, LAMB1, ITGA2, ST6GALNAC5, CHRNA4, ULK2, GNG2, RFFL, TTC23L, PAPSS2, MASP2, EHHADH, ZNF582, JCAD, MIGA2, FOXN4, TXK, DHRS2, SIX2, COL27A1, COL20A1, ZNF79, SLC35B2, CD24, HDAC9, HPGD, TXLNB, GPR173, PTPRK, PDGFRL, SNTB1, PLCL1, GK, FAM20A, ENPP2, NOL3, DPY19L2, ZNF283, FGF9, DLX6, INTS5, TRABD2B, WDR90, ZNF778, PCDH10, ZNF883, SLC4A10, NRG2, LDB3, GDF6, KLF12, TTC9, ZNF260, POLI, ELFN1, RARG, CLCN7, COL14A1, CYP2E1, ACADL, BORA, LIPH, GRIN2C, LGR6, LGALS3BP, CPNE2, TGFB3, SEC61B, RBP5, RABEP2, GJB7, CACNA2D3, ZNF569, RNF213, CHRNB4, NCBP1, CTXND1, ZNF420, C2CD4A, SCN2A, TMEM154, ZNF226, ZNF718, KCNMA1, ALOXE3, CAPN8, ZNF19, SLC12A8, RCC1, KLF5, ZNF45, TSC2, NDST4, ZNF124, MLLT11, PGF, GIPR, DMC1, PLEKHA2, JADE2, ZNF527, ZNF367, RETREG1, PLAGL1, SHROOM3, CA2, ARHGAP28, TRIM7, MYH7B, ZBTB43, C6orf132, SPOCK3, SLC39A4, EPHA6, CGNL1, TEDC2, SCIN, CARD6, SLC6A12, ENO3, GALNTL6, CACNG8, NEURL1, ZNF501, C1QL4, KCNK2, DNAH8, DDX60L, TBL3, DLX4, PLEKHD1, FKBP9, PRKG1, PDCL, RAX, ZNF503, PKIA, KLKB1, SLC38A3, SPIN3, ZNF573, TMEM100, ONECUT1, PLIN2, NR3C1, QRFPR, CD40, DKK2, PIWIL4, HMCN1, SLC30A10, INSC, HK3, CDK20, LRP3, PUDP, ARHGEF37, ZNF83, PLAAT1, BEX4, ZFTA, CCDC88C, SLCO4C1, TBXT, KLF11, TTC6, PRKCH, DAPK2, NPIPB6, XCL1, TWIST1, LOC105379199, CDC14B, ZNF768, LOC400499, CDK6, ZNF256, SVIL, PRDM13, ADARB2, STC1, SYCE2, TRIM54, FOXL2NB, NHS, HS3ST1, NTRK3, HPSE2, CAV1, STRA6, HAMP, PUF60, ZNF233, TCF4, TM2D2, KLHL3, COPS9, PCED1B, KDELR3, RUNX1T1, MRPL34, ATP12A, PIBF1, SLC7A3, NAV3, KCNC3, ESRP2, ADORA1, NR3C2, NLRP1, DYNC1I1, SMOC2, TAF12, CARMIL3, FRMPD2, MORN2, ITGA4, KCNC1, SLC24A2, ZNF93, FAM221A, HEATR4, UNC5C, ZSCAN18, NPR2, ADAMTS1, BTBD16, WDR24, SLC7A5, TLR3, APH1B, HOXA2, NAV1, RIOX1, PRSS16, ACVRL1, FANK1, ISOC2, CASS4, PACSIN1, ABHD8, RUNX3, EPB41L3, LYSMD2, PATJ, BTBD19, MECR, TNFRSF12A, AANAT, RSPO2, LHFPL3, SLC38A7, PDE4D, FCGBP, SNX19, KRT19, EDIL3, FSIP2, TES, SCUBE1, CDH4, KLHL4, LRRIQ3, NFATC2, S1PR3, ADRA1B, URM1, WIF1, GALNT14, ZNF525, MXD3, GSTT2B, RAB3C, DNAH10, ACAN, EPHA5, NWD2, SEZ6L, USP51, CSRP1, PRRX2, TMCO4, ADGRA1, KATNAL2, BMPER, MANSC4, OPA3, ADCY7, SQOR, TGFA, HDX, FEZF1, DYNC2I2, UTS2R, NEDD9, SYNPO2, LAMA2, CFAP299, GOLGA2, ANXA9, METTL24, ERG, ZNF160, ZIC3, GLYAT, MALT1, UBE2L6, NICOL1, CCDC157, GABBR1, ADM, SETBP1, TP53TG5, ALPP, GSTO2, MN1, SRRM5, CSTF2, CCDC178, SNCAIP, IL15, GPX3, SWI5, LRP10, NRG4, NABP1, VWA5B2, ZNF532, BRF2, PDZRN4, ASXL3, TMEM200B, CASP8, BTG2, MYO5B, EPHA4, GUCY1A2, NMNAT3, NUDT10, PALMD, RPUSD1, SLC30A3, ARHGEF33, CD163L1, SORBS2, TNXB, SLC8A1, SYT16, PADI2, LURAP1L, CCDC149, STK25, ARMCX3, VAT1L, RBP7, DPYD, FILIP1, PSMB9, ZNF711, LYPD5, GRM7, H1-3, PUM1, B3GALT1, COL26A1, JAG1, HSBP1L1, CDO1, RET, PTPN5, CLCNKB, TTC34, LBH, C5, WDR86, CR2, ACSM3, MRPL14, CLSTN2, MET, TNS2, TSC22D3, KCNK15, MSC, SPTLC3, C6orf118, CALHM2, ODF2, ARAP3, ERAP2, MCF2, FAM110C, PDLIM4, ESS2, HTR2C, C3orf18, AKR7L, SLC2A10, SPDYC, MANSC1, ELOVL7, OXTR, ZNF585B, DRAXIN, IBA57, GDF10, DPYSL3, DNAH11, MYL3, DTX1, NAP1L2, TNFRSF11A, DMRT1, MEX3C, GPR101, DMRTA2, SCD5, UPP2, FREM1, FGF12, SCNN1A, OPCML, B3GAT1, RGS17, RIN2, CDC42BPG, GRIN2D, MAL2, ZNF30, ADAM12, WNT16, RIPK2, MYH15, PHLDA3, ESPNL, CCDC86, NRP2, H4C12, ZBTB7C, VWA5B1, MYO6, TC2N, MAML3, MYCBP2, KCNIP4, ATG4B, FTL, CLUL1, EPHA3, SLC68A1, ADAMTS12, ZNF354C, LPP, KHDC1, GAREM2, OTX2, TRABD2A, ETS1, RGS7BP, MUC19, GOLT1A, KCNQ2, FNDC1, TPD52L1, ARHGAP40, ABLIM1, NOVA1, SLC26A4, CCN3, FHAD1, CABCOCO1, TRADD, CCDC68, TFB2M, ATP6V1C2, ARMCX2, SLC19A3, ERBB4, CYGB, GREM1, HLA-DPB1, TPD52L2, TCIRG1, MSH4, PARP14, NIPAL4, SCN3A, ITGA8, ZNF385B, EPS8L1, NOL4, STAT5A, ZC2HC1C, RERG, ANO4, PLEKHA4, CELF2, SLC40A1, ZNF813, BMP3, MAOA, KCNK10, PACRG, SP110, ECH1, LYG1, PAQR4, TFCP2L1, HLA-DQB1, HID1, RIMS1, NCKAP5, SIRAL1, LOC102724560, TAC3, IKZF2, TRO, SLC25A48, RUBCNL, DNAJC22, PTPN20, NLRC5, IFT172, NALCN, LIPG, PAM16, SAT1, C22orf23, DNAH2, EGF, IGFBPL1, FBN3, KCNT2, SLC60A1, MDGA2, FBXO44, TXLNA, GSG1L, ALKAL2, THNSL2, SCART1, PLEK2, SOWAHC, BCL2L12, IFI44L, NUDT19, OLFM1, PRPF4, RAPGEF3, MRPL48, TMEM72, CTNND2, OCIAD2, AGRN, ST6GAL2, RAI2, GRM4, DPYSL4, DCDC1, ZNF583, ZNF185, PAX2, THSD7A, FRRS1L, KCTD5, ARHGAP23, RPS6, LOC102724023, ZIK1, PLD5, TRANK1, ZNF565, ITGA11, TBC1D5, SOWAHB, NLRP11, PWWP3B, GRHL3, ECEL1, FBXW2, ZNF24, GALNT8, RNF152, SLC6A13, C1QTNF2, GLRX, HSPG2, IGDCC4, CACNB1, EFEMP1, MEN1, HCCS, FBXO2, PASK, PODXL, MEF2C, RRAGB, RHOBTB1, ADGRG2, SLC44A3, LHX8, BEST1, ADGRE5, EGLN3, OVOL2, PM20D1, PHACTR1, GLDN, PRIMPOL, TMTC2, STIP1, NELL2, SELENBP1, RNLS, PCYT1B, NPAS3, SLC45A1, COCH, GRB7, ZNF572, GRID2, GPC1, POU2AF1, ACOXL, ZNF345, ARL10, SVOPL, VSTM2B, MPP7, IGFBP4
